Paper: PMC12140334
Source: Rummagene, which extracts columns of genes from supplementary tables. Genes are given as human symbols even where the study used another organism, and not in the table's order.

Column: ADVS-12-2414982-s001.pdf-0-Markers
Genes (8): ADAM9 EGFR EPHA2 F3 ITPR3 MUC1 MYOF ST14
